Paper: PMC12644115
Gene lists read by software from the paper's tables and supplementary files (Rummagene). Names were converted to human gene symbols, whatever the organism studied; row order is not kept.

Column: 10238_2025_1913_MOESM1_ESM.xlsx-gene-Hypoxia-related_genes_and_PCD-related_genes
Genes (568): CD24, PARK7, MADD, SKIL, DNAJA1, STYXL1, SELENOS, BAX, PPM1F, SFRP1, TP63, E2F2, BCL2L2, KRT8, EYA1, PELI3, UACA, GATA4, PLAUR, PTPN2, CASP12, CASP5, BDNF, CASP9, HIF1A, MSH6, MAP3K5, KITLG, NOX1, FBXW7, HSPA1B, STRADB, ITPR1, PRELID1, SERINC3, RNF183, NOC2L, ENO1, ARMC10, PERP, RRP8, RPS3, NOS3, DAPK3, TPT1, POLB, SOD1, PTEN, MAP2K5, PPP1R15A, FGF10, FAIM, TMEM14A, PINK1, MAEL, CASP8AP2, CFLAR, TNFSF12, DEDD, BMP4, TRIM32, CYP1B1, PML, SENP1, MCL1, GSTP1, NFATC4, PYCARD, HDAC1, AR, LGALS3, BNIP3L, FAS, ATP5IF1, DDX3X, ATP2A3, RB1CC1, HNRNPK, FASLG, UBE2K, PPP1CA, ERBB3, PTGIS, NGFR, SCN2A, BNIP3, FSTL1, TMC8, RHOT2, PRDX2, SP100, GPX1, PPP1R13B, CTTN, HIC1, SGPP1, PDCD6, FGFR3, TMEM102, GSKIP, PRKRA, CASP4, YWHAG, RNF34, INCA1, SFRP2, RPL11, ITM2C, SLC25A5, MLH1, EPO, PTH, ERN1, RPS7, USP47, SHISA5, PPP3CC, VDAC2, TRIB3, ERO1A, MAPK7, GATA1, CASP3, BCL2A1, FAM162A, PTPMT1, TMEM117, CDKN2D, TMBIM1, CREB3L1, BCAP31, GRINA, ZNF205, ATF3, ZNF622, YWHAE, CD28, PSEN1, BCL2L10, PTPRC, AKT1, SCRT2, MUC1, ZMYND11, BCL2L1, INS, POU4F1, DIABLO, DDX5, BAG5, PRKDC, SFPQ, ANXA6, AIFM1, MAPK8IP2, ATP2A1, MELK, JUN, SORT1, ITPRIP, ATF4, DIDO1, CUL5, BMPR1B, PPIA, ADORA1, IFNG, DDIT4, RIPK3, ING5, CASP8, BCLAF1, NLE1, CD3E, CASP2, SGPL1, CUL2, PRKCD, TCF7L2, MMP9, CTH, PDX1, CD5, DAP3, TLR3, TMEM161A, TXNDC12, E2F1, CDKN1A, G0S2, TNFRSF10C, RTL10, BCL2, TFDP1, ABL1, NHERF1, IKBKE, GSK3B, HYOU1, TAF9, UBE4B, ERN2, ACKR3, JAK2, ACVR1B, DCC, ING2, FXN, HRAS, TM2D1, P4HB, PTPN1, DAPK1, PPP2R1B, PLSCR3, IL20RA, SERPINE1, SLC35F6, ITGAM, CTNNA1, GNAI2, CD38, ACAA2, PPARD, LCK, DAXX, ICAM1, ZSWIM2, RPS6KB1, HGF, CASP1, DEDD2, DAP, GPER1, ITGA6, TNFRSF1B, INHBA, CUL1, MAZ, PHIP, HTT, GNAI3, YWHAZ, GDNF, BRCA2, HIPK2, TGFBR1, TP53, WWOX, BAD, USP28, SH3RF1, GABARAP, CSF2, BBC3, DPF2, SIAH2, SIRT1, EIF2AK3, NR4A2, CHCHD10, FZD9, FGFR1, IL7, BRCA1, IFI27, SST, YBX3, TP73, NBN, TMBIM6, NMT1, TAF9B, IFI27L2, URI1, TNFSF10, IVNS1ABP, TICAM2, AGT, TNFAIP3, STK25, BTK, SOD2, BCL2L14, CCAR2, TFPT, BIRC6, MAPK8IP1, DAPK2, CHAC1, POU4F2, LGALS12, IFNB1, GGCT, FGG, HINT1, SIAH1, STK24, BAK1, HIP1, ZDHHC3, PCGF2, SNAI1, PDIA3, IL1A, S100A8, SNAI2, FYN, GCLM, SHH, COA8, RNF41, IL19, PRKN, MAPK8, KDM1A, GZMB, BAG3, RPS27L, MPV17L, KRT18, BMF, BECN1, HRK, CXCL12, DDIT3, PEA15, IL4, IL1B, TICAM1, PSMD10, CRIP1, MNT, YAP1, NACC2, CUL3, DAPL1, SNW1, NDUFS3, RTKN2, NUPR1, RB1, P2RX7, NOG, ASAH2, EDA2R, FAF1, BRSK2, S100A9, TRADD, JMY, TRAF7, BCL10, IGF1, UBB, MLLT11, PDK2, YWHAB, DELE1, BMP5, CD44, TRAF1, CUL4A, NKX3-1, ZC3HC1, TRIM39, HSPB1, TGFB1, WNT4, TNF, PLEKHF1, PAK2, CREB3, TNFRSF10B, PMAIP1, IFI6, AGTR2, MDM2, TERT, PPIF, RFFL, CSNK2A2, BAG6, SYVN1, MSH2, PDK1, TIMP3, DEPTOR, PHLDA3, MIF, FIS1, HIPK1, CD74, FAIM2, APAF1, ZNF385A, APPL1, SMAD3, RACK1, STK3, GFRAL, BCL2L12, ARRB2, IL2, SCG2, TNFRSF25, PIAS4, BIK, NOL3, HIP1R, CAV1, RAF1, IL12A, FBH1, CRH, NONO, SRPX, CIB1, BOK, RELA, FIGNL1, MSX1, MARCHF7, PTTG1IP, HTRA2, TOPORS, ELL3, DNM1L, STX4, COL2A1, RET, TFDP2, PRKCA, INHBB, TRIAP1, SIVA1, TPD52L1, DDX47, CEBPB, ERP29, SFN, NANOS3, AATF, MOAP1, TNFRSF12A, FEM1B, EYA3, STK11, SEPTIN4, BCL2L11, NCK2, SRC, EP300, CCK, CHEK2, MUL1, IL33, ATM, BLOC1S2, SELENOK, ZNF385B, RBCK1, CASP10, TNFRSF10A, P2RX4, WDR35, QARS1, CD14, BID, GSDME, PDCD5, CRADD, CAAP1, MAPK9, DBH, PPP3R1, PIDD1, AEN, TLR4, PDPK1, SSTR3, CD27, TP53BP2, ARHGEF2, THBS1, DDIAS, DNAJC10, GHITM, RHOT1, EYA2, EYA4, CDIP1, HYAL2, DYRK2, YWHAH, TNFRSF1A, RNF186, UNC5B, GSK3A, TMEM109, OPA1, NFE2L2, FHIT, HSPA1A, CSNK2A1, ITGAV, PF4, IFI27L1, CD70, AVP, IL6R, RPL26, CIDEB, DAB2IP, RIPK1, LTBR, CLU, EPHA2, FNIP2, CTSC, PDCD10, TRAF2, BDKRB2, TIMM50, PAK5, UMOD, BCL3, TYROBP, ACVR1, PSME3, TGFB2, VNN1, FGA, NGF, PAWR, PIH1D1, TRAP1, NME5, XBP1, STK4, CX3CR1, MKNK2, PARP1, NDUFA13, IFI16, HMOX1, MFF, ARL6IP5, PRODH, ERCC6, FADD, HERPUD1, MAGEA3, UBQLN1, PIK3R1, HMGB2, PARP2, CYLD, NCK1, SGMS1, LRRK2, CX3CL1, LY96, YWHAQ, FASTK, FGB, MYBBP1A, PLAGL2

Column: 10238_2025_1913_MOESM1_ESM.xlsx-gene-Unnamed_1
Genes (51): PJVK, CASP8, CASP4, CHMP4A, PYCARD, TP63, AIM2, NLRP6, NLRP3, CASP6, CASP1, GSDMD, IL18, NLRP2, IL1A, TNF, GPX4, SCAF11, GSDME, CASP3, CASP5, CYCS, NLRP7, TIRAP, GSDMC, NLRC4, IL6, BAX, CHMP4B, TP53, HMGB1, NLRP1, PRKACA, GSDMB, NOD2, CHMP2A, GZMB, IRF2, CHMP3, BAK1, CHMP4C, ELANE, GSDMA, NOD1, IRF1, CASP9, CHMP6, PLCG1, IL1B, CHMP2B, CHMP7

Column: 10238_2025_1913_MOESM1_ESM.xlsx-gene-Unnamed_2
Genes (87): CP, PROM2, SLC7A11, GCLC, CYBB, TF, CISD1, GSS, HSBP1, HMOX1, SLC40A1, ATG5, MT1G, GCLM, RPL8, NFS1, NOX1, FANCD2, CS, BACH1, NCOA4, TFRC, AKR1C1, HSPB1, ACSL3, MAP1LC3C, SLC39A8, SLC3A2, ALOX12, FTH1, CRYAB, GPX4, SAT1, CHAC1, ALOX5, IREB2, SLC39A14, PRNP, GOT1, VDAC2, PTGS2, MAP1LC3A, ACSL1, AKR1C2, GLS2, ACSL5, DPP4, PGD, KEAP1, CARS1, STEAP3, SLC1A5, ACSL6, LPCAT3, ACSL4, FTL, AIFM2, SLC11A2, ACSF2, G6PD, ATP5MC3, FADS2, PCBP2, CD44, ABCC1, ATG7, OTUB1, HMGCR, AKR1C3, PCBP1, SQLE, VDAC3, PEBP1, CBS, PHKG2, EMC2, NFE2L2, ACO1, FDFT1, SAT2, ZEB1, MAP1LC3B, ALOX15, TP53, NQO1, ACACA, FTMT

Column: 10238_2025_1913_MOESM1_ESM.xlsx-gene-Unnamed_3
Genes (365): DEPP1, NLRP6, GOLGA2, WASHC1, ACER2, MAPK15, BECN1, IL10RA, EPM2A, MTMR9, TRIM8, NRBP2, FBXO7, MAP1LC3B, TSPO, EIF4G2, ATG2B, LAMP3, TBC1D14, PSAP, TBC1D25, AUP1, C9orf72, CHMP4B, TMEM150B, LAMP1, GFAP, LAMTOR3, WDR41, DAP, DDIT3, ATP6V1C2, FEZ1, MAPK3, CHMP4A, NPRL2, CDK5R1, LEPR, PLK3, WDR81, CPTP, CALCOCO2, ATP13A2, ERCC4, BAG3, IFI16, UBQLN1, ZMPSTE24, SESN2, MT3, LAMTOR1, SPTLC2, UCHL1, ATP6V0A1, TP53INP1, UFC1, KAT5, FOXO1, OSBPL7, PHF23, EIF4G1, MAP3K7, FLCN, GPSM1, ATP6V1B2, ATP6V1A, SUPT5H, DAPK2, USP10, TRIM22, RUBCN, ATP6V0C, CTSA, ORMDL3, ATP6V0A2, ATP6V0B, ROCK1, PRKAB2, SQSTM1, PRKAA2, NOD1, USP33, LAMTOR5, EEF1A1, TAB2, RNF5, TSC2, CSNK2A2, TRIML1, KLHL3, UFM1, SESN1, ZC3H12A, ATP6V1D, UVRAG, IRGM, STK11, PLEKHF1, FBXL2, ZKSCAN3, GBA1, TLK2, USP36, NEDD4, HTRA2, ATG7, TMEM150A, WDR24, SLC38A9, SEC22B, TRIM27, RRAGA, FTL, MTM1, ATG14, TRIM68, HSPA8, TMEM150C, MET, MTCL1, ATP6V0E1, CLU, MCL1, RPTOR, SCOC, TPCN2, GNAI3, HTR2B, GPR137, KDM4A, LRSAM1, EEF1A2, MTDH, DAPK1, UBQLN2, GPR137B, MAPT, WIPI2, RALB, MTCL3, MTMR8, TRIM65, SH3GLB1, TP53INP2, KDR, MID2, PIK3R2, DEPDC5, RAB3GAP2, TIGAR, FEZ2, MAPK8, PIP4K2B, ATG2A, UBQLN4, SNRNP70, DAPK3, ATP6V1H, NOD2, TRIB3, TP53, GATA4, PARK7, RAB39B, DNM1L, BMF, SYNPO2, MAP1LC3A, ATP6V0D2, IKBKG, EIF2AK4, PIK3CB, ATP6V1B1, ATF6, FYCO1, POLDIP2, LAMTOR4, ATM, RHEB, STAT3, MEFV, USP30, TFEB, SMG1, ATP6V1G1, ABL1, ULK1, LZTS1, ELAPOR1, BCL2, CDK5, FOXK1, ATP6V1E2, RIPK2, DRAM2, MTCL2, PRKD1, CASP3, PJVK, DRAM1, MTOR, PRKACA, UFL1, PIK3C2A, RAB7A, OPTN, HMGB1, ERN1, TBK1, ITPR1, TPCN1, CLN3, AKT1, TOMM7, PRKN, PIK3C3, TRIM38, PLK2, KLHL22, EXOC8, KAT8, LEP, PIP4K2A, ATG13, HAX1, RNF152, CAPN1, TRIM6, PTPN22, SNX5, HERC1, PYCARD, PRKAB1, MTMR4, SNX6, PIM2, TICAM1, QSOX1, DAPL1, FOXO3, LRRK2, EXOC1, RMC1, VPS13C, GSK3A, DDRGK1, NCOA4, CAPNS1, BAD, PRKAG2, TRIM21, WAC, SCFD1, RETREG3, RETREG1, DCN, BNIP3, RAB8A, ATP6V0D1, HMOX1, RRAGC, WDR6, VPS13D, HSP90AA1, HIF1A, ABL2, ATG101, HGF, LARP1, TREM2, RASIP1, ADRA1A, LAMP2, KIF25, ATP6V1C1, PRKAG3, EXOC7, TMEM39B, ATP6V1E1, MFN2, MFSD8, LGALS8, MTMR3, FOXK2, PHB2, GAPDH, STING1, AMBRA1, PAFAH1B2, PIK3CA, SREBF1, SESN3, SIRT2, RNF41, TMEM39A, KEAP1, FTH1, HSPB8, SNCA, RUFY4, BOK, RRAGB, BCL2L11, NPC1, CTTN, ATG5, BNIP3L, GSK3B, MLST8, HSPB1, STBD1, TMEM59, TRIM5, ATP6V0E2, SIRT1, HDAC6, TRIM34, TAB3, FBXW7, UBA5, FZD5, WDFY3, CLEC16A, VPS26A, PINK1, SPTLC1, ADRB2, RAB3GAP1, EP300, NUPR1, IL10, IFNG, CASP1, VDAC1, HUWE1, PRKAG1, CISD2, RB1CC1, EXOC4, DHRSX, VPS35, TRIM14, RRAGD, SMCR8, TSC1, SREBF2, TEX264, USP13, STUB1, SH3BP4, PIP4K2C, SNX32, TRIML2, LAMTOR2, IL4, SVIP, CAMKK2, CDC37, HTT, ATP6V1G2, TRIM13, VPS26B, PRKAA1, LACRT, MAP1LC3C

Column: 10238_2025_1913_MOESM1_ESM.xlsx-gene-Unnamed_4
Genes (94): TYK2, BCL2, IL1B, PPIA, TNFRSF10A, TRPM7, IFNG, BIRC3, CFLAR, IFNB1, IFNAR1, CAMK2B, SMPD1, FTH1, JAK3, CHMP2A, SPATA2, IFNGR2, TNFRSF10B, BIRC2, CYLD, RIPK3, CASP8, EIF2AK2, HSP90AA1, STAT4, TRADD, VPS4A, STAT6, PGAM5, VDAC2, FAS, CHMP4B, IRF9, CHMP6, TLR4, TICAM1, IL1A, PYCARD, PPID, CYBB, CASP1, MLKL, TLR3, FTL, TNF, JAK2, VDAC1, AIFM1, TNFRSF1A, STAT3, CAPN1, STAT1, PARP1, VDAC3, SHARPIN, CHMP4C, ALOX15, TNFSF10, GLUD1, RBCK1, CHMP7, STAT2, RIPK1, DNM1L, FADD, RNF31, STAT5A, TRAF2, STAT5B, IL33, TNFAIP3, CHMP1A, BID, PLA2G4A, CHMP4A, CHMP5, SQSTM1, CHMP2B, MAPK8, ZBP1, JAK1, TRAF5, BAX, FASLG, IFNAR2, CAPN2, HMGB1, GLUD2, USP21, NLRP3, XIAP, FAF1, IFNGR1

Column: 10238_2025_1913_MOESM1_ESM.xlsx-gene-Unnamed_5
Genes (19): LIPT2, CDKN2A, DLD, ATP7A, NLRP3, LIAS, LIPT1, GCSH, ATP7B, GLS, NFE2L2, SLC31A1, DLAT, MTF1, FDX1, PDHB, PDHA1, DBT, DLST

Column: 10238_2025_1913_MOESM1_ESM.xlsx-gene-Unnamed_6
Genes (6): ADPRS, AIFM1, RNF146, OGG1, HSPA1A, MIF

Column: 10238_2025_1913_MOESM1_ESM.xlsx-gene-Unnamed_7
Genes (12): BECN1, UVRAG, RUBCN, ATG5, MYH14, CTNNA1, CYBB, RNF146, ATG7, CDH1, RHOA, CDC42

Column: 10238_2025_1913_MOESM1_ESM.xlsx-gene-Unnamed_8
Genes (7): SLC8A1, MMP1, PADI4, MPO, CAMP, MIA, ELANE

Column: 10238_2025_1913_MOESM1_ESM.xlsx-gene-Unnamed_9
Genes (219): LAT, GAB2, KXD1, SYTL4, PIP4P1, GALC, ENTPD4, GALNS, IDUA, CTSW, NAGA, AP3B1, PIK3CG, LAMP2, IL4R, CHGA, UNC13D, STXBP1, CLN3, MT3, NPC1, PPT2, FGR, NEDD4, VPS33B, AP1S2, HPS6, MCOLN1, GNPTAB, CD164, LAPTM5, GUSB, SLC11A2, BLOC1S2, CTSL, IL13RA2, TPP1, AP1S3, CLNK, GBA1, GCC2, FLCN, SORT1, GAA, ARSG, MILR1, LAPTM4B, LIPA, SNAPIN, STXBP2, NCOA4, AP4B1, AP1M1, TFEB, CTSA, CTSE, ATP6V0D2, BLOC1S1, NPC2, CLTB, CD63, DEF8, BORCS6, BTK, IL13, SNAP23, LRRK2, RAB34, PLEKHM2, GGA2, AP1S1, FUCA1, DNASE2B, CBL, NDEL1, HGSNAT, NAGLU, ABCA2, TMEM106B, MFSD8, RAB7A, AP4M1, AP4S1, MYH9, CLN5, SYK, ATP6V0D1, PLA2G3, ZFYVE16, CTSF, CLTC, GATA2, VAMP8, SQSTM1, CTSO, SMPD1, LGMN, CLTA, CD68, ABCB9, ATP6V0B, RAC2, PIK3C3, PPT1, GLB1, AP1B1, LYN, CPLX2, M6PR, BLK, AP3S2, CLTCL1, PLA2G15, CLU, LAMP3, CTSB, PSAPL1, ARF1, LAT2, FER, CTSG, NEU1, ATP6V0A1, SPAG9, VPS33A, AP1M2, AP1G1, SGSH, RUBCNL, PDPK1, SUMF1, MANBA, HSPA8, SPHK2, ADGRE2, HMOX1, PLEKHM1, CD300A, LAPTM4A, S100A13, ATP6V1H, HEXA, AP3M1, GNPTG, NR4A3, SNX4, PIP4K2A, AP4E1, CTSS, AP3D1, GM2A, SORL1, FERRY3, CTSV, SLC17A5, ARSB, AGA, PSAP, ACP5, GLA, CTSD, CTNS, NAPSA, FTL, SCARB2, LAMP1, LGALS9, TSLIG3A, ATP13A2, CTSK, ASAH1, ARSA, LAMTOR1, IGF2R, MAP1LC3A, PTGDS, IDS, CTSH, BORCS5, PTGDR, AP3M2, VAMP7, HDAC6, GNS, MRGPRX2, IL4, ACP2, AP3S1, SNX16, MAN2B1, KIT, SLC11A1, KIF1B, PIK3CD, HGS, FTH1, CTSZ, HYAL1, FOXF1, FES, VPS4A, ATP6V0C, RAB3A, HEXB, MAP6, CD84, NAGPA, GGA1, GGA3, TCIRG1, ATP6AP1, CTSC, ATP6V0A4, PIP4K2B, ATP6V0A2, AP3B2, ARL8B, DNASE2, ATP10B

Column: 10238_2025_1913_MOESM1_ESM.xlsx-gene-Unnamed_10
Genes (6): IKBKG, RELA, CHUK, CA9, NFKB1, IKBKB

Column: 10238_2025_1913_MOESM1_ESM.xlsx-gene-Unnamed_12
Genes (23): TGFB1, GSDMD, HMGB1, PADI4, PRTN3, PLA2G7, ELANE, MPO, AGER, PRKCZ, NOX3, CTSG, MMP9, PRKCA, MYD88, CXCL1, CXCL8, NOX4, NOX1, CSF3, TLR2, PRKCB, CDK6

Column: 10238_2025_1913_MOESM1_ESM.xlsx-gene-Unnamed_13
Genes (34): CD8A, P2RX7, PIK3CA, EIF2AK3, IL1B, NLRP3, ATG5, IFNGR1, IL1R1, IL6, CXCR3, TNF, PDIA3, IFNG, IL10, TLR4, IFNB1, MYD88, BAX, LY96, CASP8, PRF1, CALR, IL17A, HMGB1, IL17RA, IFNA1, NT5E, FOXP3, CD8B, CASP1, ENTPD1, HSP90AA1, CD4

Column: 10238_2025_1913_MOESM1_ESM.xlsx-gene-Unnamed_14
Genes (321): LMO3, EEF1A1, LPAR1, ITPRIP, MMP11, CASP8, HMGA1, RELA, SESN3, PPP2R2A, VTN, RBL2, PARP1, EPHA2, AR, BNIP3L, SRC, CEACAM3, PBK, CDKN1B, PPP1R13B, ITGB3, PLG, CPT1A, PTK2B, RB1, SIK2, ITGB4, CD63, ABHD2, PLK1, S100A4, CDH2, ADCY10, CXCR4, VEGFA, HK2, SESN1, CALR, CASP10, BRCA2, MDM2, SP1, CCAR2, CD151, ZBTB7A, THBS1, AKT3, RAC1, E2F1, SHC1, INHBB, ABL1, HRAS, TIMP1, DAP3, NTRK2, PIK3R2, CEACAM1, BRMS1, CCN1, LAMA3, PDCD4, COL4A2, MTA1, MUC1, ANXA5, RAF1, LGALS3, ITGA8, HTRA1, HMOX1, CCND1, BCAR1, SIRT1, NQO1, CEMIP, NRAS, BDNF, CCN2, DAPK1, TLE1, EGFR, CRYAB, ZEB1, LAMB3, PRKCA, EIF2AK3, CASP3, RHOB, TP53, MAPK8, MGAT5, PRP4K, CCR7, NOX4, BMF, AKT2, ZNF32, PTPN1, EPHB6, CD24, STAT3, BAD, LAMC2, PIK3CA, XIAP, GRHL2, CHEK2, BIRC5, SKP2, NOTCH1, PTK6, CCDC178, ABHD4, MAP2K1, NTRK1, ITGAV, TNFRSF1A, CAV1, PLAT, PRDX4, HAVCR2, EDIL3, MYBBP1A, PHLDA2, KLF12, KRAS, KDR, CDCP1, PIN1, PIK3CG, MTDH, EGF, TWIST1, LRP1, ZEB2, CD36, CXCL8, PDK4, BAX, MEGF11, PIK3R1, ELANE, VPS37A, MNX1, CTTN, EEF2K, HRC, CEACAM6, ANGPTL2, HGF, IQGAP1, SOD2, CDK11B, CDH1, KL, YWHAZ, UBE2C, BNIP3, PRKCQ, CSNK2A1, CLDN1, SPIB, SIRT3, NOTCH3, GLI2, PRKCI, CEBPB, CYCS, DOCK1, CBL, SNAI2, CD44, ELK1, CEACAM5, ITGA2, PIK3R3, KDM3A, TNFSF10, PDGFB, SLC2A1, IGF1, PPP2R5A, BCL2L11, FGF2, TLR3, HSP90B1, AFP, MYO5A, GLO1, HIF1A, COL13A1, SPINK1, TNFRSF12A, TLN1, PAK4, YAP1, CDKN2A, ANKRD13C, TSG101, PIK3CB, IFI27, LATS1, CDKN1A, TUBB3, HMCN1, OLFM3, PLAUR, BCL2L1, BID, SIRPA, CDKN3, FASLG, DAPK2, ITGA3, PPP2CA, RHOA, TPM1, EDA2R, AKT1, RPS6KB1, ILK, SDCBP, MAVS, MTOR, MMP13, RANBP9, MYH9, ANGPTL4, PYCARD, PAK1, MAPK11, APOBEC3G, CCN6, PTRH2, MSLN, EZH2, FN1, MMP2, IL17A, CTNNB1, ITGA4, MET, PTK2, CSPG4, BAG1, BCL2L15, PPARG, SFN, ARHGEF7, MAPK3, CFLAR, NFE2L2, RAD9A, SERPINA1, NTF3, TGFB1, ITGA5, PPP2R1A, ITGB1, SMAD4, ETV4, STK11, MMP9, LTB4R2, CTNND1, BMP6, LTF, CDH3, MCL1, CASP6, RIPK1, MAPK1, PAK2, PRKACA, TCF7L2, TRIM31, TNFRSF10B, BSG, IGF1R, ERBB2, BIRC3, CXCL12, FADD, ATF4, BST2, PTGS2, SATB1, CASP9, PTPN11, PTEN, IL6, SEMA7A, CPEB2, NAT1, BCL2, PAK3, MYC, LGALS1, TLE5, BAK1, SIK1, TRAF2, ZNF304, IL1RAP, RHOG, PDGFRB, SESN2, PLAU, PPP2R2D, GDF2, ITGA6, BRAF, CLU, FASN, PTHLH, GLUD1, FAS, CDK11A, ROCK1

Column: 10238_2025_1913_MOESM1_ESM.xlsx-gene-Unnamed_15
Genes (65): TAAR5, CASP9, NT5C, MAPK8, ATP23, MCU, DDIT3, PRAG1, CSF1, PDCD5, CTDSP2, CDK4, ITPR3, GPR153, RYR1, TAAR9, MAP2K2, GPR15, CAMK2B, IGF1R, LCK, USP10, G6PC2, PI4KB, RGR, CASP4, CASP3, UBE2U, RYR2, CASP7, HSPB8, MAPK14, DSTYK, ATF6, RNF181, PHB1, HSPA5, PPP3CA, CCR4, PDCD6IP, MARK4, NFKB1, AKT1, MYLK, HACD2, PRKACG, TNK2, CFD, LPAR1, ADGRG1, SSTR3, PLPP2, SSTR5, ERN1, PRKAG3, EIF2S1, TP53, MAPK1, MKNK2, CDKN3, INSRR, XBP1, PEBP1, UQCRC1, TNFRSF19

Column: 10238_2025_1913_MOESM1_ESM.xlsx-gene-Unnamed_16
Genes (7): RAC1, GIT1, CSNK2A1, MTOR, MET, ARF6, PFKFB3

Column: 10238_2025_1913_MOESM1_ESM.xlsx-gene-Unnamed_17
Genes (23): KIF2C, ROCK1, TP53, PIKFYVE, RHOA, AR, PCK2, FOXO1, TNFSF10, MTUS2, EZR, CXCL8, MCOLN1, GZMB, LPAR2, AURKA, CTTN, MAP1LC3A, MRTFA, PTK2, DIAPH1, CTNNA1, MTOR

Column: 10238_2025_1913_MOESM2_ESM.xlsx-Sheet1-Risk_signatures_for_modeling
Genes (63): COL4A2, NFATC4, TIMP1, HSPB1, PTOV1, FASTK, STK25, NPC2, RBCK1, TSPAN4, UBL7, RIN2, BRD3, TSC22D3, GPX4, CARS1, ATN1, CDIPT, AGPAT2, TPP1, PKDCC, TBC1D25, FBRSL1, PBXIP1, CTSD, PML, ALDOA, PKD1, BCAR1, KANK2, RALGDS, C11orf68, JAG1, TMEM150A, RASSF7, S100A4, NUPR1, TCF7L1, HSPA1A, INSR, POLG, GAA, MAFK, HSPA1B, AGRN, CD99L2, SLC10A3, TNFSF12, BGN, NOL3, CRIP2, STAB1, CLU, PLOD3, DPP7, FLNA, SREBF1, PLEC, HSPB8, MOGS, CTDSP1, PCGF2, EML2

Column: 10238_2025_1913_MOESM3_ESM.xlsx-Sheet1-Unnamed_1; 10238_2025_1913_MOESM3_ESM.xlsx-Sheet1-Unnamed_2
Genes (31): TPM1, PLAGL2, CD44, HK2, BCL2L11, PHLDA2, ATP2A3, MMP1, FASN, MYC, PPARD, UBE2C, TNFRSF10B, MET, CXCL8, CEMIP, CA9, BID, VEGFA, CCND1, CDKN1A, CPT1A, DCN, PDK2, CXCL12, SLC3A2, CEBPB, SLC2A1, BMP4, NHERF1, SKP2

Column: 10238_2025_1913_MOESM6_ESM.xlsx-Sheet1-Marker_genes_of_different_cell_types
Genes (5): PROM1, CD24, EPCAM, ALDH1A1, KRT19

Column: 10238_2025_1913_MOESM6_ESM.xlsx-Sheet1-Unnamed_1
Genes (5): CD37, CD79A, MS4A1, CD79B, CD19

Column: 10238_2025_1913_MOESM6_ESM.xlsx-Sheet1-Unnamed_5
Genes (5): MYH11, COL1A2, PDGFRA, COL3A1, ACTA2

Column: 10238_2025_1913_MOESM6_ESM.xlsx-Sheet1-Unnamed_7
Genes (5): CD160, CX3CR1, NKG7, GNLY, FGFBP2
